Paper: PMC13798772
Source: Rummagene, which extracts columns of genes from supplementary tables. Genes are given as human symbols even where the study used another organism, and not in the table's order.

Column: 40246_2026_1033_MOESM1_ESM.xlsx-Full_list_of_rare_variants-The_full_list_of_rare_variants_in_our_cohorts_of_patients_was_shown_below
Genes (20): MYH14, MYO15A, TRIOBP, MYH9, ACTG1, LOXHD1, PDZD7, GJB6, SLC26A4, MYO3A, ESPN, GJB3, MYO7A, PCDH15, GJB2, OTOF, MYO6, USH2A, CDH23, OTOG

Column: 40246_2026_1033_MOESM2_ESM.xlsx-Sinitic-Unnamed_2; 40246_2026_1033_MOESM2_ESM.xlsx-Tibeto-Burman-Unnamed_2
Genes (9): CDH23, MYO15A, PCDH15, LOXHD1, OTOG, TRIOBP, USH2A, OTOF, MYO7A
